Paper: PMC3779444
Source: Rummagene, which extracts columns of genes from supplementary tables. Genes are given as human symbols even where the study used another organism, and not in the table's order.

Column: emmm0005-0805.nxml--Gene
Caption: A complete overview of common genetic variants associated with fungal infection is depicted in **Table 2**  Common genetic variantsDectin-1DEFB1IL-4IL-10IL-12BMBL2NLPR3PTPN22TLR1TLR2TLR3TLR4
Genes (10): PTPN22 DEFB1 TLR3 IL10 MBL2 IL4 TLR1 IL12B TLR2 TLR4
